Paper: PMC2361125
Source: Rummagene, which extracts columns of genes from supplementary tables. Genes are given as human symbols even where the study used another organism, and not in the table's order.

Column: 94-6602928a.nxml--Unnamed_0
Caption: that mutations in the genes are almost certainly involved in the development of cancer (**Table 1**)  Mutation statistics for the known cancer genes curated in COSMICABL1BRAFCEBPACTNNB1EGFRERBB2FGFR2FGFR3FLT3GATA1HRASJAK2KITKRASMETMSH6NOTCH1NRASPDGFRAPIK3CAPTENPTPN11RB1RETSMARCB1SMOSUFUTP53Totals
Genes (28): EGFR, NRAS, PDGFRA, NOTCH1, SMO, JAK2, FGFR2, PTPN11, FLT3, MSH6, SUFU, BRAF, RB1, KIT, RET, CTNNB1, FGFR3, GATA1, MET, ERBB2, HRAS, CEBPA, PIK3CA, ABL1, KRAS, PTEN, SMARCB1, TP53
